Gene lists read by software from the paper's tables and supplementary files (Rummagene). Names were converted to human gene symbols, whatever the organism studied; row order is not kept.

Genes (17): RPS17 RPS28 RPS19 RPS29 RPS18 RPS13 RPS15 RPS16 RPS23 RPS25 RPS20 FAU RPS24 HTR1E RPS26 RPS27 RPS21
Column: Table_1.docx-1-Subject
Caption: In **Appendix A**  Click here for additional data file

Paper: PMC8245684
